Gene lists read by software from the paper's tables and supplementary files (Rummagene). Names were converted to human gene symbols, whatever the organism studied; row order is not kept.

Genes (21): MSH6, MLH1, DMC1, PMS1, RAD50, MLH3, MSH5, MSH4, MRE11, MUS81, RAD51, RAD52, HFM1, REC8, PSMC3IP, MND1, MSH2, ADARB1, MSH3, SLC39A1, SPO11
Column: 42003_2022_3939_MOESM4_ESM.xlsx-Data_7-Unnamed_3
Caption: grow in different environmental conditions, we sequenced and assembled the genome of P. calceolata RCC**1**  Supplementary Data 1-10

Paper: PMC9481584
